Paper: PMC12583588
Gene lists read by software from the paper's tables and supplementary files (Rummagene). Names were converted to human gene symbols, whatever the organism studied; row order is not kept.

Column: 41467_2025_64690_MOESM6_ESM.xlsx-Gained_TFBS_in_enhancers-Number_of_distinct_TFBS_in_immune-cell_enhancers_shared_or_gained_after_the_split_from_macaque
Genes (33): RUNX2, IRF1, IRF6, GATA2, RORC, GATA6, GABPA, PAX6, RORA, RELB, IRF5, NFE2, ZKSCAN1, FLI1, NFKB1, RELA, JUN, IRF7, ELF3, CTCFL, IRF8, ETS1, GATA1, JUND, BATF, IRF9, PBX1, ELF1, RUNX1, NFKB2, IRF2, IRF3, IRF4

Column: 41467_2025_64690_MOESM6_ESM.xlsx-TFBS_enriched_in_ChIP-Seq_peaks-TFBS_enriched_in_ChIP-Seq_peaks
Genes (9): IRF9, IRF5, IRF8, IRF7, IRF3, IRF1, IRF6, IRF4, IRF2

Column: 41467_2025_64690_MOESM7_ESM.xlsx-Enhancer_Gene_ABC_link-Unnamed_2
Genes (2282): NMUR1, CYCS, ZNF366, ATL3, UNC119, TFRC, HPCAL4, GRAMD1A, CD164, INKA2, CASP10, DNAJA4, DDX60, FADS1, PHC2, OMG, RBM7, PPA1, PRDM8, PDLIM2, MAN2B2, ANKRD12, NHLRC1, STX6, MOB3A, TSC22D2, TMEM120A, ROGDI, KIAA0040, STIP1, GK, SNX15, ZNF792, FHIP1A, B3GNT8, CCDC102B, PLXNB2, LRRC45, RASSF7, VPS37B, SLPI, OLR1, ATF3, DBF4B, LRCH1, SPON2, MAML2, RNF157, DBP, CAMK1G, PRLR, PDZD8, SERPINA1, ALDH1A1, SLC25A42, LRATD2, GAS7, FAM53B, NDUFA9, PRPF40B, SYN2, LDB1, NPRL2, TUBB2B, INPP1, ARAP3, PLAUR, TMT1A, EMILIN2, CFAP91, AIM2, TAF4B, NUDCD1, LOXL4, SOS1, PXT1, ADAM9, EYA3, SHFL, CHST14, GNRH2, SLC4A10, IRF9, SSH3, JADE3, F10, PRR11, CLEC10A, EMP1, HABP4, SCARB2, ARHGAP17, PRR12, JUP, TIFA, SLC1A7, PLA2G7, DACT1, PLXNA1, CLIC3, KCNE3, NUDT16, PAK6, CDK17, RNF113A, PER1, ARHGDIA, TCN2, RTCB, ZNF267, RILPL2, ACSL5, SGCA, USP2, EDARADD, RDH12, MAP3K8, TRA2B, GPR87, LIMK2, GSK3B, PDE1B, CCM2L, RAB12, BTG2, CLEC12A, RETREG2, SLC35A4, SNN, MIP, MAPK1IP1L, KIAA0753, HBEGF, POMP, CHRNB1, SLFN5, EREG, SPINK1, AMBRA1, TRPA1, CHI3L2, FGL2, HAPLN3, SEC24D, PLAT, NFE2L3, CREM, IDH3A, FLT1, CCDC117, DUSP5, ARF4, TPRG1L, IFNA8, RNF43, ISLR, SCML4, CNDP2, ARHGAP35, IRF1, PLEK, COL4A2, WDR37, RASSF3, ANKRD33B, FOSL1, CCDC80, CFB, GRWD1, WT1, SETD7, ELF4, PRR5, RRP12, IL6, E2F7, SANBR, KLF16, ENDOD1, PFKFB2, BCL2L14, TAGAP, SIGLEC1, TRAF3IP2, KHDRBS1, HDGF, DGKZ, FBXO39, PPFIBP1, PTTG1, ABTB2, ZNFX1, RAPGEF6, ST14, CFP, EIF5A, CYP2S1, PISD, IL1A, ZNF541, RELA, SWT1, RAB21, MIA3, LIX1L, DHX57, BARD1, DOK1, LYSMD2, ETNK1, RPS6KA4, SQLE, ODF2L, SLC31A2, DUSP7, CALCB, TRIM31, SIGLEC5, SERPINB1, SECTM1, AP3M2, CDK2, CSTF3, FLOT1, CIB3, ZNF30, CCDC181, MAF, TLE3, ST3GAL6, PSME2, C9orf43, TACR2, DMKN, PARD6A, DOCK4, ZNF697, MX2, MSC, ANKFY1, IKZF1, SEC24A, SEC61G, DLD, TLCD3A, CHSY1, GBP1, CXCL1, TRIM69, LHX2, FIBP, USP3, PYGL, ATP6V1C1, SLC27A2, ST8SIA1, IL1RN, UPB1, SQOR, SPAG8, CD80, IL2RG, CCDC200, BMPR2, TNFSF13B, EID3, ZDHHC7, DYNLT3, MANSC1, FADS2, MEAF6, UBALD2, ABCC1, CLEC4E, ATG7, C5orf58, COBL, GRN, MARVELD1, CSF2RB, DUSP4, SMG9, RNF135, TRIM9, PPP4R2, EBF1, GJB6, LGALS8, FNTB, ETV3, PTX3, ANGPTL6, SUFU, TNFAIP8, NUAK1, SLC22A1, SLC18B1, SH3BP1, PLEKHA6, EIF1B, TGIF2, SLC1A2, CRTAP, FASLG, LGALS2, CCL20, SRGAP1, MMP14, RGS1, STARD8, PXDC1, NCS1, IL12A, EXOSC4, ADAM15, LPAR2, SYNGR1, MYO1A, SYT17, AFF1, TSPAN5, NLN, DHRS13, CCNA2, IL2RA, TINF2, RANBP2, FZD5, ATP6V0A1, MAD2L1BP, GTPBP2, MAPK11, GPR137, THNSL2, AP4M1, CD3G, FERRY3, PIP5K1A, GIMAP5, TK2, VIPR1, TEX14, GBA3, CETP, DNAJC6, SEC16B, MAGOHB, P2RX4, DDX3X, BCAP29, PSMA4, CDK1, GPR171, GTF2B, AGR2, KLHL21, MMAA, EIF2AK2, MYBPH, SPECC1, ABHD14A, SNX6, XRN1, STX17, REM2, AVL9, ARL3, SMAD3, GIMAP8, ARID5B, CAT, BTBD19, CAVIN3, IL13RA1, SH3GLB1, AKAP12, HSCB, NDFIP2, CFAP96, TNFRSF4, ARHGDIB, RBPMS2, HOXA5, YRDC, REC8, IL15, SLC25A28, ATP6V0E2, GDPD1, ENPP5, SPRED2, RHCG, JUN, SPTBN1, CCRL2, TMEM204, KDSR, EGR2, FYCO1, PANX1, EFCC1, PDK2, INTS3, NFKBIB, TIFAB, NLRP3, CSRP2, ALDH2, PDE4A, CD2, DNAJB11, KDR, CDH1, PKN1, RNF112, ZNF641, EXOC3L4, YWHAH, NEURL3, REEP4, EPB41L5, THAP2, PHACTR2, TMEM106A, PELI3, LAMP3, PNPLA8, HAL, EDEM1, TBC1D9, CCR5, RHOV, NEXN, HCAR1, OSBPL5, PLEKHG3, SMARCA5, LDLR, MFSD2A, MXD4, AIDA, PRR3, STAT1, GRAMD4, MRPL17, SLC25A34, RHBDF2, CKAP2, CRYBA1, LIN54, ZNF586, PRSS22, BNIP5, SRSF12, ID2, BCAR3, PLXND1, DHCR7, ADTRP, CD40, SIGLEC15, IL10, TSR1, CMC2, SPRYD4, BHLHE40, SIRPB2, TRIOBP, PPP1R10, SINHCAF, STARD3NL, MEGF9, GPRIN3, RBP7, PREX2, BCOR, CAMKK1, NXT2, CMTM3, LRRC32, PSMA2, MPZL1, TMEM171, TP53INP2, PYROXD2, CYB5R2, ATP1B3, VAV1, CSF2, B4GALT5, HLA-DOB, PINK1, GET1, IFNGR1, NFKBID, DMXL2, TRAF3IP3, GREM1, CCL8, PLCB2, LTBP2, PHF11, ARHGAP31, TSHZ1, TRIM6, RASSF1, PROZ, ART3, PTGER3, RIPK2, CD86, SLC6A13, SSB, NFKBIE, UBTD2, PLAU, TRIM5, IRF5, SLC10A1, SDCBP, AMPH, GPR161, CALHM6, ARHGEF3, CLECL1, CKAP4, CWC25, TTC38, UPP1, BLM, CORO1C, MAPK3, ENPP2, CYTH3, HELB, ARID5A, ADA, SAMD14, CARD9, CACNA2D4, AP1M1, MLLT6, WNT5A, STAMBPL1, DHX36, CX3CR1, CYBB, WNT5B, LDLRAP1, ENC1, TRAF1, PDGFRB, B3GNT7, FLVCR2, GNG4, SRGN, IFI44, DSC1, ENHO, RNF144B, TMX1, BCL2L2, SLC2A9, LDB3, LMNB1, CLDN9, MT2A, TRIM56, MAPKAPK3, FBXO9, MB21D2, SYNJ2, METTL4, ACER3, SLC26A4, VSIG10L, CLN6, GPR180, SALL4, ALOX5AP, RASGRP3, TMEM134, ANKRD42, RD3, HSPA5, GLIPR1, APBB1, HELZ2, FARP1, TFCP2L1, LRRC8A, H2AC7, CARD16, TLCD1, UBE2D1, ALG2, NFKBIL1, ATP2B1, CCL1, CHIT1, ING1, DRC4, YEATS2, CTLA4, SHC2, SLC7A1, SLC9A8, CMPK2, CISH, PHLDA1, EPHA4, TMEM88, ACOX1, PKD2L1, WARS1, CD48, TMEM9, DEPP1, EXT1, SPATC1, S1PR1, SIK3, ANAPC13, OXER1, EVI2A, RNF170, BATF2, KRT86, CYSTM1, CALHM2, FPR2, SMG7, LAD1, CCR7, COL17A1, TRADD, PILRA, TST, P2RY6, QSOX1, TGM2, AMPD2, PELI1, IL16, MGAT5B, C1QB, ANTXR2, NPHS1, EEIG1, NECAP1, TRANK1, METTL1, GASK1B, GLI1, NOLC1, DOCK10, PLD1, CCL19, CAP1, AKT1S1, DOT1L, ARK2N, MIER1, SLC52A1, DHRS7B, PIGA, IRGC, CXCL11, SYNPO, HSD11B1, DUOXA2, CD82, AIFM3, GNB4, MCF2L2, SCARF1, CADM4, CXXC5, AXL, FAM124A, SLC35A2, BEGAIN, FCN1, KIAA1217, MAP2K6, SIAH2, KMO, MAP3K13, NXN, CLDND2, GCKR, OSM, ZYG11B, AXIN1, LSR, ZC3H4, OPTN, ZHX2, SORBS3, ASCC3, HMBS, HCK, CACNA2D2, GPX2, IFNE, CDC42EP5, PSMD5, SASH1, HESX1, LIFR, STRIP2, ZNF318, PYCR1, PLEKHG7, LMO2, SCUBE1, BATF, PTPN1, MN1, CASZ1, KIAA1958, ARFGAP3, DTHD1, CD274, ABHD12B, NSUN7, NLRC3, GUCY1A1, ECRG4, CMTM8, HSPA13, SNTB2, SRC, TOM1, PDE8A, SEMA6A, BLNK, LFNG, PRSS36, C3orf52, CELF2, SH2D3A, HHLA2, MCOLN2, IL23A, SCIMP, EFR3A, BPGM, ELOVL6, BMAL2, NAMPT, UTP20, FEZ1, CBFA2T3, SLC30A4, ISG20, TSSK3, ARL8B, TMEM101, GPATCH4, EGR3, PPP4R1, ZNF385A, RNPEPL1, PLAAT2, EVPL, RETREG3, IGFBP4, DNAJB4, TNF, SLC8A3, RHOT1, GLIS2, GRHL3, TTLL1, MYO5C, TRAPPC2, ASGR1, GLIS3, ATG9B, RAB5A, TAFA2, PDE6G, FOXP4, PTGER4, UBE2E1, KIAA0408, ERLN, C14orf132, CYB5D1, CLEC11A, SLC19A1, TSPAN13, SYNPO2, RTP4, NAB1, CHRNE, VPS8, SUCNR1, BCL11A, PLEKHM3, CRIP2, PTPRU, HYOU1, C1orf35, SIRPG, RAB3GAP1, GCNT2, FGF2, FNIP2, PRF1, SRFBP1, PNRC1, BATF3, PITPNM2, HVCN1, KCND1, CH25H, NOS1AP, ACOT9, PGAP1, SMYD2, SP140, OAS2, P2RX1, NEDD4, STAT3, ATP5IF1, ULK2, AEN, ZFP64, FAP, SGK3, NDUFV2, CD34, FOXJ1, TNS3, ABCA6, WDR31, BCL2, TDRD6, TSLIG3C, PNPLA1, CD2AP, LIMK1, MOB3C, PDK3, CEP63, TXNDC17, ADAR, RELB, ASPH, RAB3C, SPR, SNX2, CDC42EP3, NAA25, CYREN, WTAP, SLC14A1, SERPINB2, WDR86, PALD1, TNIP3, KLHL18, HIVEP1, ADAD2, CFAP92, CALML4, PLSCR1, CATSPER1, ACHE, ILDR2, NCOA7, PABIR3, ZBTB43, PLEKHG2, NRP2, TFEC, ZNHIT6, GCSAM, USP25, KBTBD3, TRIM25, SOCS3, STAC, ALS2, CSF1, KHK, PTMS, CXCL12, CXCR1, BTN2A2, B3GNT2, PDYN, PDE6H, BST2, LYN, KCNK5, PIM1, TAP1, FAAH2, ZFX, HIVEP2, QKI, STX11, BLTP3B, EVI5, IRAK3, TRAF4, FURIN, ATG16L1, F3, DYNLT4, ESPL1, SPTLC3, F2RL1, RGS16, STING1, FAM89A, NAA15, C1orf122, QTGAL, TNFRSF10C, SIDT1, TCTN1, LACTB, IL6ST, RTN4R, PEX14, ST3GAL2, KLHDC8B, SOX13, PRPS2, RAB3D, NHSL1, ACSS2, AUTS2, KCNK6, RAPGEF3, NR5A2, SCPEP1, HERC5, TPO, ZBP1, SLC30A1, ZSWIM4, MAPRE2, CXCL10, TLR3, ADAMTS5, CD83, ETV1, DLEC1, FBXL8, ARSK, LAT2, PEAK1, LAMB3, EHMT2, CPA4, ITGA6, SLC12A8, C3AR1, DNMT3B, FBXL5, ARHGAP19, B3GNT5, MASTL, MACC1, PRDX4, CLIC1, MORF4L2, TOX2, RUSC2, EPHB3, PDE4DIP, ATP10A, LIMS1, TNFAIP2, SSTR2, PLEC, CYP2J2, GBP2, GLB1, RNF166, DRAM1, BCL2A1, TMEM150B, CD69, PSMA6, RAP1GAP2, ARID4B, GALK1, ABI3, NMI, LCK, PLCG2, DAPK2, SPTY2D1, FNDC3A, FBLN2, BLZF1, ACTR3, GNAI2, VCAN, NUP188, TUBA8, CNPY3, FERMT2, GUCA1B, SIT1, CDC42EP2, TNFRSF8, CASP5, DENND5A, GEN1, TTC39A, PAFAH2, TMEM255A, NUB1, LIPM, CRISPLD2, FAM174A, RAPGEF1, RNF144A, CLEC12B, SLC35F2, CDKN1A, TMEM200A, RPF2, SLC11A2, GRAMD2B, ARID4A, MAP1LC3A, LPIN2, HAVCR2, LSS, INSIG1, DDX21, SLFN12L, RAB38, EHD4, PLSCR2, NFKBIZ, SIN3B, HPN, EGLN1, SLC49A3, SAT1, ZFP36L1, NOP16, TUBB6, MNDA, DNAJA1, SMCO4, ITGAL, SAMSN1, CDC7, DFFB, SPSB1, ELMO2, IPO4, FMR1, TBC1D30, IFFO1, HIVEP3, TUBA1A, AP1S3, TRIP10, CNPY4, TRIM38, IGSF6, MMP7, GNA14, NCEH1, XKR9, PM20D2, MGLL, BRCA2, SLAMF7, CLEC5A, IKZF4, SCARF2, BCL2L1, RAP1B, BTG3, SCAMP5, SRF, KCNJ15, PXMP4, PLA1A, TIMP1, ARK2C, SYNGR3, LPIN1, C1GALT1, NT5C3A, ANKZF1, PIK3AP1, SAT2, ZNF804A, AKR1C3, FCHO1, IFIT3, RNF130, RAB37, FHOD1, NRIP3, MOXD1, GABRR1, BRIP1, CHRNA5, RNF175, POLR2G, RBMS1, N4BP3, ETV3L, DUSP6, HIF1A, RNF19B, AK2, FCRL3, GALC, NR4A3, GPX3, TESC, COMMD9, PEG10, PTPN2, PROC, NDST2, ENAM, SEMA3C, DNPEP, CYP3A5, IFT20, GAB1, CSRNP3, TRIM22, IFNLR1, CAPN12, SNPH, GSTA4, ATP2C2, KCNH4, LMAN2L, SEMA4B, GSDMD, WSB1, PTGER2, NBN, PCTP, ZKSCAN3, CLEC4F, POFUT1, TTC39B, CYB561D1, CARD8, ZC3H12C, PODN, BLOC1S1, LRP3, ITK, PGM5, ITGA3, VCAM1, CGAS, DDIT4, OGFR, RRP15, GAA, UNC93B1, STX10, LAG3, MIS18BP1, CCR3, SEC61B, RHOU, RWDD2A, DESI1, DNAI3, VAMP1, MXD1, RASGEF1B, SLC37A2, DUOX2, HDAC6, TP53I11, XAF1, FGD6, ACTN1, SNRPB2, GZMK, ZKSCAN4, TRAF2, ATP1B1, PGPEP1, OR2B11, HSPE1, RAB34, LY6E, PIK3C2B, IL23R, SLC7A7, CASP7, ABHD10, P2RY14, NLRC5, SH2D1B, EXOSC9, TENT5A, CD200, CA4, TAP2, LAP3, ZNRF2, XRCC1, DHX58, RBM8A, SLC41A2, ACVR2A, COPS4, OVOL1, UGCG, ICAM2, IL32, ETV5, NFAT5, OAS3, TIMELESS, PLK3, WDTC1, DTX3L, TNNT2, KIRREL2, RNF152, GRK6, ITIH3, KLHL14, FBXW2, BRPF3, TFEB, LAMP5, ERAP2, CD101, MRPL52, GPC4, CD300LF, SAR1A, COL15A1, IGF1, CBX6, SPATS2L, DALRD3, RIF1, FAM171A1, LPAR3, RPH3A, RABGAP1L, ARMC7, SNX9, APLP1, POLR3D, IL13, RIN2, TIPIN, TTYH3, GLT8D1, SH3TC1, TRPM6, GNG8, FAM114A1, PUS10, PLEKHG6, GZMB, PPIL3, PATL1, GRIP1, WDR81, IL17F, LYRM4, UBXN10, PSMA3, ZDHHC12, LOXHD1, HLX, CLTCL1, TOP1, ARHGAP11A, PDCD1LG2, TMEM64, GADD45B, TTC7B, GRIN3A, ANKRD39, MPST, SCN1B, FAM8A1, MCOLN3, SKP2, ALG11, SPTLC2, ITGAX, DAPK1, DPYSL2, RAB32, CCDC116, APOO, SHOX2, STAT2, RHOH, CCL7, TRIP12, TTLL10, KPNB1, CD55, FBXO6, CCDC112, FNDC3B, CPNE9, ZNF683, PPP1R17, TBC1D10C, TREM1, SNAI1, FRMD3, CARHSP1, RRAS2, RBM43, NINJ1, IDH2, RAB8B, NOD2, CHD2, FAM124B, CACNA2D3, SSTR3, CACNB4, TRIM7, KLF6, SLFN12, FBN2, ESM1, SYK, CTSZ, PKIG, NFKB1, SERPINB8, LAYN, SMARCD3, MAPRE3, RANBP3L, BRI3, HYAL2, NTNG1, CSF3, HCRTR1, PPP1CB, CD53, FMNL1, ORAI3, CHAC2, SLC12A3, CARS2, NRIP1, TSEN54, HLA-DMB, MVB12B, TCF7L2, EBI3, EPB41L3, IRF4, GRHL1, GABARAPL2, DIPK2A, TLDC2, MKNK2, PCID2, HMOX1, ABCE1, SFRP1, ADD2, BIRC3, POLR1F, SCG3, TRIM46, MANBA, NEU4, ZC3H7A, LUZP1, ACSL4, BICD2, BCAT1, HDX, ZCCHC10, REG4, SLC6A12, ZC3H12D, OTUD5, AOC3, RRM2B, MLH1, NOXA1, CDKN2C, ZFAND2B, DRAP1, ITGA1, ZFP36, LUC7L2, HEG1, RAB36, N4BP1, LDHA, SLC66A1, TREX1, EPHB1, TFG, CRACD, MOV10, PTGIR, CTNND2, CSRNP1, MPPE1, CLCN1, SGPP2, AMOTL2, RMI2, ARNT2, TAPBP, GMPR, PALM2AKAP2, BID, GNG2, YWHAQ, SUOX, PARP12, TMEM62, RASSF6, DERL1, REST, CRYL1, RIGI, GPBP1, TSPAN16, ANXA11, HSP90AA1, CNTLN, GPR137B, ELL2, SBNO2, AHR, SLC38A5, VMA22, ASTL, IL15RA, C4orf33, C17orf107, LILRB4, BIRC2, PSTPIP2, ECE1, NEK6, ENTPD1, ABHD11, ASPHD2, FAM53C, MICAL2, ITPKB, CD33, PSD, IL1B, PUS3, TMX4, SERPINB9, SFTPD, AOC1, CFH, ETV6, ADAM17, LONRF1, PNPT1, PDK4, ZBTB48, TMPRSS11B, LRG1, PPP4R4, GPC3, MAGEF1, LYL1, FAM78A, UBL4A, EHD1, RCBTB2, ABHD8, APLF, RPS23, TRAFD1, ZC3HAV1L, GALNT14, RFX5, CDKN2B, BLVRA, ZNF106, UNC119B, BIN2, CD79B, AMIGO1, LGMN, TENT4A, ANXA5, APEH, TNFSF15, PMM2, ITGB8, PI4K2A, ETS2, C3orf38, ESF1, TMEM132A, PLGRKT, ZFHX2, ZNF18, CLIC4, SIRT2, ZNF684, DAPP1, CENPN, MAP3K6, TAB1, USPL1, ITLN1, AIP, DSP, SNX16, YME1L1, SLC10A3, POLR3C, DLG5, STARD4, KPTN, ERBB2, IFIT1, ZNF385C, CPNE5, RARRES1, SLC16A5, STOML1, ITLN2, ZC3H12A, ATP6AP1, TRIM26, MEX3A, PRDM5, FAM20A, EZH2, PYCARD, SLC16A1, DHX15, HDAC11, PLEKHF2, RSPH9, CYBA, HLA-DRA, ZBTB10, RSAD2, SAMD9L, HLF, LHFPL2, TNFAIP6, DNAJB9, GSDME, BMF, INHBA, KL, EFNA3, FAM184A, INSC, TRA2A, DOK4, TBC1D10A, EAF1, UCN, BACE1, RGS12, TLR6, PDE4B, UBAC1, EIF2S2, AKAP5, RORC, LGALS3BP, PRAM1, PFKFB3, ATG3, XBP1, TRIM35, SEMA4C, GRAMD1C, IKBKE, CASP4, AQP3, NECAP2, ORAI2, FPR1, RASGRP1, PIM2, PIK3R3, TLR10, HAUS7, ELAPOR1, PCGF5, ITPRIPL2, WNT7A, ZBTB34, TRIM14, FILIP1L, GPR34, TEF, COXFA4L3, L3MBTL3, AKAP10, CBX8, SUB1, LAMB2, ABCD1, JAK2, UBXN2A, ALCAM, TP53BP2, AVPI1, URB2, RALB, FICD, GPR155, CHMP4B, SOCS2, KBTBD4, STAP1, SLCO5A1, ASRGL1, XKRX, SLC22A16, FGD2, NEDD4L, EGR1, RGS14, TMEM140, ZNF652, PALLD, SRP54, MAGT1, ZC3HAV1, ATP13A3, CAB39, RHBDL1, PCDHGA9, PPP1R12B, AMDHD2, ACO1, TMEM45B, CD276, RRAD, OTUD4, ZNF48, PTGS2, GPD2, SCML1, IDO1, CLEC6A, TOR3A, TMEM229B, IGSF9B, UGP2, IL2RB, CABYR, SLCO4A1, LGR6, ASAP2, PCED1B, CLGN, MSR1, CCL22, AZIN1, SDC4, UST, CD302, SCIN, LTA, PDE1C, GPR153, LAMTOR4, OSGEPL1, UBE2Z, KIAA1755, TLE1, CEP135, GTPBP4, IFNGR2, IFT56, REN, ADAMTS14, SIRPD, AP2A1, PRR16, IL36G, TICAM1, FCRL5, ALDH1A2, SLC1A3, SLC7A5, KCTD15, ZCCHC18, MYOF, SLAMF1, SNAI3, GAB3, RRBP1, PEA15, CCL13, RBKS, TOLLIP, UBR4, ANKRD37, CHRNA6, TNIP1, RIPK1, GORASP1, CYP27B1, TMEM212, COX17, ZNRF1, TAGLN, AZI2, CLPP, BAIAP3, CNP, EXOC3L1, UBASH3B, JUNB, HPS3, ADPRH, TIPARP, KIAA0930, SLC7A11, RB1, DAG1, TMPRSS3, MACROH2A2, MTF1, EDN1, ZNF398, NARF, RBCK1, C16orf46, ELOVL7, MICAL3, CLIC2, PLSCR4, TSPAN4, STXBP5, PPRC1, DNER, SGK1, MAGI3, RPS6KC1, P2RY12, DLL1, LAMA3, RNF151, PSD3, CD38, TRIM21, CXCL9, IL4I1, WDR11, MAD2L2, C1QTNF1, MAP4K4, ABCF1, TMEM126B, VSTM5, CCL2, WIPI2, RBM11, ABCA9, GPRC5B, PLEKHA4, IRF2, CRTC3, PLB1, SDSL, TCF4, FCAR, AOC2, TLR9, CEP19, GLS, ARHGEF11, CASP12, MGST2, PIGS, IVNS1ABP, PLEKHH3, BUB1, KCNN1, HOMER3, LGALS3, ANP32B, SIGLEC14, SIPA1L1, KITLG, MR1, CHAC1, PSMB9, SMPDL3A, LCN2, DHX34, PIWIL4, SFT2D2, GPR15, NTAQ1, VIPR2, PLOD1, CIMAP1B, IPCEF1, TANK, SULF2, IFI35, TRIB3, SLC44A1, GIT1, CHST12, RHBDL2, CNNM2, IRF7, MYC, PML, FSBP, CFLAR, ZNF516, C16orf86, HAMP, TTC21A, IL12RB2, SLC39A8, RAP2C, CDK5, CTDSP2, KIF3B, FGFR2, STOM, GIN1, IFI16, SCUBE2, CR1, TRIM3, THOC5, ADNP2, OXTR, ANP32A, EIF4EBP1, GPR18, CBR4, ACTRT3, CD27, IFI6, IDO2, P2RX7, PPIF, COL13A1, MAFF, IDH1, ADAT1, ERC2, GSAP, CALCOCO2, QPCTL, FAM216A, PIEZO2, FAM186B, NAV2, ZNF296, P2RY2, SLC27A1, RAB11FIP1, CYP19A1, MARCKS, GBGT1, ALPK3, ZDHHC9, TESK2, RNASE4, AGO1, DNAAF1, PIGV, AQP9, EPN1, FMNL3, CIB2, NR4A1, TBC1D2, FUCA2, PSEN1, TCFL5, TXNL4B, TRPV5, IL18RAP, GPR141, CASP1, SPATA31G1, DYRK1B, SNX21, MARK3, IRAK2, ATF5, AMER1, PNOC, NPC2, CXCR2, CKAP2L, TMC6, GCHFR, DNAH8, ANKRD34B, MBNL1, TMEM51, CD70, LASP1, PDIA6, ETV7, IFI27, DSE, HSH2D, SPHK1, CCDC86, NSG1, DCP1A, DDX60L, C21orf91, ARSB, POGLUT3, CHRNB2, S100A4, POLR1G, TNIP2, MYO1B, TMPRSS13, OXSR1, TMPRSS6, TMEM139, RGL1, CCNA1, MROH6, MEIOB, PRDM1, SOD2, HDAC5, JPT1, LPL, SCARB1, ASGR2, CALCRL, ATP6V1A, SLC46A3, FAM3B, HDGFL3, CNPPD1, KDELR3, KLF3, STAT4, IRAG2, ZNF776, GNB1L, AP1S2, KIF3C, SLC25A32, LRRC59, C3, STX12, SP100, TNFRSF12A, IGSF3, ZNF540, SP110, RBM17, HUWE1, RORB, TRIM8, MCTP1, CDA, CYLD, IL7, ARHGEF40, MS4A7, COG1, CCM2, ANKRD22, IGFN1, PSTPIP1, RBBP6, TSPAN15, IFIT5, HDGFL2, MAP3K3, LIF, ARHGAP1, PPCDC, TIPE3, SKIL, SMAD7, BACC1, DPEP2, FKBP15, ILDR1, GPR84, PRKD2, ZDHHC14, SNAPC1, BAG1, PTGES, CFL2, PARP10, PARP14, RGS13, TNFAIP3, CTNNBIP1, ACTA2, BRAF, KARS1, MTHFR, KCNJ2, SLC37A1, HAS1, FRMD4B, LAMTOR1, PDLIM5, INSR, TGOLN2, SHROOM1, MLKL, GTPBP1, PTAFR, TNFSF18, NOD1, GOLM1, COA6, ARHGAP20, ZFYVE26, BYSL, MUC1, RDH5, CBLN3, NABP1, SLC9A4, CKB, TDRD7, ITGB4, HGF, HDAC7, COX15, PDSS1, OAS1, RYR1, EIF1, FOXP3, PIP5K1B, PDCD1, ALKBH4, GLB1L3, BCL6B, IRF8, GPR108, CCR8, CCDC9, NCKAP5L, ST3GAL5, SLC25A37, ZBTB32, SMAD1, MAP3K12, SPPL2A, EPHA2, CD1D, SLC15A3, ICOS, ICAM1, HSPA8, CDC73, LRCH4, WNK1, VILL, TRIM65, IFIT2, SYTL3, SEMA3A, NOAZFP, USP6NL, TFAP4, SLC9B2, TNK2, SPAG6, RAPGEF2, B4GALT4, PSMB8, NFKBIA, RNF207, OPRL1, TTLL4, MET, OSR2, CNGB1, TARS1, FLCN, SIRT4, RPGRIP1, TBC1D8, FBRS, GCK, SLC2A6, CDC34, WWP2, FKBP5, LCP2, IFIH1, NUPR1, CTSK, PPP2R2A, GRINA, ELK4, IQCE, DENND4A, TIGD3, B3GAT3, IAH1, DST, SGMS2, CMTM4, LNPEP, BCL3, TAF12, C1orf162, PARP11, CPM, TEKT2, TRIM36, SEC23B, CRIM1, HPS5, PRKAR1A, PIGX, KLF4, MFNG, THEMIS, TNFSF8, RND1, EPB41L2, ZC3H7B, BTK, CCNL1, FAM177A1, GPD1, SPTB, ADPRS, SSBP1, TBK1, HNF1B, SAMD4A, TRAF3, TNFSF10, GNAI1, BTLA, CLEC4D, GCH1, NFKB2, NUAK2, LRRC20, TMC8, HNRNPLL, TMEM63C, RAD51AP1, SDF2L1, BAZ1A, RALGDS, LRTOMT, NSFL1C, NAPB, SLC35F5, CD300A, CD44, ADORA2A, PTEN, IFNG, TMEM52B, TYMP, KIAA0232, CDKN1B, SPATA13, LAMB1, ELF3, KDM3B, SLC24A4, NAV3, SLC24A1, LRRC4, TMEM54, ADM, AANAT, EPHA1, PRTG, ARPC1B, ARMC9, NAPA, CMTR1, ACOT8, LIN7A, IFI44L, MYD88, USP42, SATB1, DNAJB5, KYNU, GPR157, ZCCHC2, DHRS7, DHRS9, IER2, KCNA2, CACNB2, TRIM34, CIITA, NECAB2, TCAP, IL18, GAD1, TNFRSF18, TTL, ACSL1, RAPSN, NFE2L2, MYBPC3, PLA2G4A, ARL5B, OTOF, MYO10, SHROOM3, LRP1, TSPAN2, OASL, PHLDB1, H3-3B, MX1, CDC42EP1, SCO2, NIBAN1, IL4, STAT5A, ARAP2, PRKAG2, PDE6C, STK38L, PI3, RNF213, REL, LTA4H, NLRC4, PEF1, PLK2, ZNF441, CPXM1, ABCC6, TIGIT, GBP3, KCNJ1, PARP9, NEK8, ANKRD50, FAS, ZNF598, DGAT2, CSRNP2, PDGFRL

Column: 41467_2025_64690_MOESM8_ESM.xlsx-Sheet1-Unnamed_1
Genes (9): RELB, RUNX1, ETS1, REL, RELA, TF, IRF1, NFKB1, NFKB2
